Source: Rummagene, which extracts columns of genes from supplementary tables. Genes are given as human symbols even where the study used another organism, and not in the table's order.

Genes (2287): AAK1, AARSD1, ABCB1, ABCB10, ABCB11, ABCB4, ABCG4, ABHD15, ABHD17C, ABLIM1, ABLIM2, ABTB2, ACKR3, ACSBG1, ACSM3, ACTC1, ACTL8, ACVR1C, ACYP1, ADAM18, ADAMTS1, ADAMTS19, ADAMTS3, ADAMTS5, ADAMTS9, ADAP1, ADCK2, ADCY1, ADCY5, ADCY8, ADCYAP1, ADCYAP1R1, ADD2, ADGRB1, ADGRF5, ADGRG4, ADM, ADM2, ADPRHL1, ADRA1B, ADRA1D, ADRA2B, ADRB1, AFAP1L2, AGAP4, AGAP9, AGBL1, AGMO, AIRIM, AKAP12, AKAP3, AKAP5, AKAP6, AKAP8L, AKAP9, AKIRIN2, AKR1C2, AKR1C8, ALDH3A1, ALK, ALOX5, ALPK3, AMTN, AMZ1, ANGPT2, ANGPTL4, ANK2, ANKEF1, ANKFN1, ANKH, ANKHD1, ANKK1, ANKLE1, ANKLE2, ANKRD12, ANKRD23, ANKRD6, ANKRD9, ANLN, ANO5, ANTXR2, AP3B2, APAF1, APBA1, APLNR, ARC, AREG, ARFGEF3, ARG2, ARHGAP11A, ARHGAP11B, ARHGAP12, ARHGAP15, ARHGAP20, ARHGAP24, ARHGAP25, ARHGAP29, ARHGAP40, ARHGDIG, ARHGEF19, ARHGEF28, ARHGEF35, ARHGEF39, ARHGEF6, ARID1A, ARID2, ARID4B, ARK2C, ARL14, ARL4AP5, ARL6IP1, ARMC12, ARNT2, ARPP21, ARRB1, ARRDC3, ARSI, ARSJ, ARTN, ASB13, ASB2, ASCL5, ASH1L, ASIC2, ASPM, ASPRV1, ASTL, ASXL1, ASXL2, ASXL3, ATF2, ATF5, ATF7, ATF7IP, ATL2, ATOH7, ATOH8, ATP10A, ATP1A2, ATP1B1, ATP2A3, ATP2B3, ATP6V0A4, ATP8A2, ATP8B3, ATP9A, ATXN2, AURKA, AURKB, AVIL, AVPI1, AXDND1, B3GAT1, B3GNT5, B3GNT7, B4GALNT4, BACH1, BACH2, BAG3, BAHCC1, BANP, BAZ2B, BBS1, BCL3, BCL6B, BCLAF1P2, BCLAF3, BCO2, BCR, BDKRB2, BDP1, BEGAIN, BEND3, BEND5, BFSP1, BHLHA15, BHLHE41, BICRA, BIK, BIRC3, BIRC6, BIRC7, BLTP3A, BMAL2, BMP4, BMP8A, BMS1, BNC1, BNIPL, BORA, BPTF, BRD4, BRD8, BRINP1, BRINP2, BRSK2, BTG4, BTN2A1, BTN2A2, BUB1, BUB1B, C11orf71, C11orf86, C11orf91, C11orf96, C12orf42, C13orf46, C14orf132, C15orf62, C1QTNF2, C1orf116, C1orf198, C1orf53, C2orf66, C2orf69, C2orf72, C3orf70, C3orf80, C4BPB, C5, C6orf132, CA2, CABP7, CACNA1B, CACNB4, CACNG6, CACNG7, CADPS2, CALCB, CALN1, CAMK2A, CAMK2B, CAPN14, CARD10, CARD18, CARD8, CARD9, CARF, CARMIL1, CARNS1, CATSPER3, CAVIN2, CBARP, CBFA2T2, CBLB, CBLL1, CBLN2, CBLN4, CC2D2A, CCAR1, CCDC102B, CCDC122, CCDC134, CCDC15, CCDC150, CCDC160, CCDC163, CCDC17, CCDC198, CCDC57, CCDC66, CCDC77, CCDC78, CCDC81, CCDC85A, CCDC85C, CCDC97, CCKBR, CCL2, CCL20, CCL3, CCL3L1, CCL4, CCL7, CCM2L, CCN1, CCN4, CCNA2, CCNB1, CCNB2, CCNE1, CCNE2, CCNF, CCR7, CCRL2, CCSAP, CD14, CD177, CD200, CD200R1, CD207, CD247, CD28, CD74, CD83, CD93, CDADC1, CDC20, CDC25B, CDC25C, CDC42EP5, CDCA2, CDCA3, CDCA8, CDCP1, CDH1, CDH19, CDK5R2, CDK8, CDKN1B, CDKN3, CDNF, CDS1, CDT1, CEACAM20, CEBPA, CEBPB, CEBPD, CECR2, CELF3, CELF4, CEMIP, CENPA, CENPC, CENPE, CENPF, CENPI, CENPL, CEP135, CEP164, CEP192, CEP350, CEP55, CEP70, CES1, CES4A, CFAP263, CFAP300, CFAP44, CFAP45, CFAP74, CFAP77, CGNL1, CHAC1, CHADL, CHAT, CHD2, CHDH, CHKB, CHORDC1, CHRFAM7A, CHRM3, CHRM4, CHRM5, CHRNA1, CHRNA10, CHST1, CHSY3, CILP, CIMIP2C, CIT, CITED2, CKAP2, CKAP2L, CKAP5, CKS2, CLCN6, CLDN1, CLDN17, CLDN23, CLDN3, CLDN9, CLEC2B, CLEC4F, CLMP, CLN3, CLPSL2, CLVS2, CMKLR1, CMKLR2, CMPK2, CMTR2, CMYA5, CNFN, CNN1, CNNM2, CNOT1, CNOT2, CNOT4, CNTN4, CNTRL, COBL, COIL, COL11A2, COL26A1, COL27A1, COL7A1, COLEC10, COLGALT2, COLQ, CORO2A, COX19, CPO, CPT1B, CPT2, CRACD, CRACDL, CRB1, CRB2, CREB5, CREBBP, CREG2, CRISPLD2, CROCC, CRTC2, CRYL1, CSDC2, CSF1, CSF2, CSF2RB, CSF3, CSMD3, CSPG5, CSPP1, CSRP3, CST5, CSTF1, CT83, CTCF, CTF1, CTH, CTR9, CTSK, CTSS, CTTNBP2, CUL3, CUZD1, CWC22, CWF19L2, CX3CL1, CXCL12, CXCL3, CXCL5, CXCL8, CXCL9, CXXC5, CYB5A, CYBA, CYBB, CYLD, CYP24A1, CYP2D6, CYP2D7, CYP2U1, CYP39A1, CYP4F11, CYP4F12, CYP4F22, CYP4F3, CYP4V2, CYSRT1, CYTH2, CYTH4, DAGLB, DAPP1, DBF4, DBF4B, DBX1, DBX2, DCAF4L1, DCDC2, DCDC2B, DCDC2C, DCHS1, DCLK2, DCLK3, DCLRE1C, DCP1B, DCT, DDIT4, DDR1, DDR2, DDX10, DDX39B, DEMA1, DENND1A, DENND1B, DENND2A, DEPDC1, DEPDC7, DEPP1, DGKD, DGKK, DHPS, DIP2B, DIP2C, DIS3L2, DKK1, DLGAP3, DLGAP5, DLL1, DMBT1, DMD, DMGDH, DMP1, DMPK, DMRT3, DNAAF3, DNAH12, DNAH3, DNAJB1, DNAJB4, DNAJB5, DNAJB6, DNAJC2, DNAJC6, DNASE1, DNER, DNMT3A, DNMT3B, DOC2B, DOCK10, DOCK2, DOK2, DOK5, DOK6, DOK7, DPF3, DPYSL5, DRC3, DRD1, DRD5, DRP2, DSC2, DSCAML1, DTX2, DTX4, DUSP1, DUSP10, DUSP15, DUSP2, DUSP5, DYNC2H1, DYNLT4, E2F1, EAF2, EBF1, EBF2, EBF3, EBF4, EBLN2, ECM2, ECT2, EDA2R, EDN2, EFCAB12, EFCC1, EFNA2, EFNA5, EFNB2, EGFL8, EGFR, EGLN2, EGLN3, EGR2, EGR3, EGR4, EHBP1, EID3, EIF4E3, EIF4G3, ELAVL2, ELFN1, ELFN2, ELL2, ELMOD3, ELOVL7, EME2, EMX1, EN1, ENHO, ENO4, ENPP4, ENPP5, ENTREP2, EPB41L4A, EPC2, EPHA10, EPN2, EPPK1, ERCC6L, EREG, ERFE, ERRFI1, ESM1, ESPL1, ESRRB, ETV6, ETV7, EVI2A, EVI5, EVI5L, EXOC3L2, EXPH5, EYA1, EYA2, EYA3, EYS, F13A1, F3, FAAH, FAM110A, FAM110B, FAM110D, FAM111B, FAM117A, FAM124A, FAM131B, FAM133A, FAM149A, FAM169A, FAM178B, FAM181B, FAM184B, FAM193A, FAM20C, FAM237B, FAM241A, FAM24B, FAM47E, FAM86B1, FAM86B2, FAM8A1, FAM90A1, FANCM, FAP, FASLG, FAT3, FAXC, FBXL16, FBXL7, FBXO32, FBXO36, FBXO4, FBXO43, FCRL4, FERMT3, FEV, FGD2, FGD5, FGF1, FGF12, FGF2, FGF20, FGF21, FGF4, FGF9, FHIT, FIBIN, FIGN, FIGNL2, FILIP1, FKBP11, FKBP9, FLG, FLRT1, FLRT3, FLT4, FMNL2, FMO4, FNBP4, FNDC5, FNIP1, FOSB, FOXA1, FOXC1, FOXD1, FOXJ3, FOXO1, FOXO3B, FOXO6, FRAT1, FRMD1, FRMD8, FRMPD4, FSCN2, FSIP2, FST, FUBP1, FUT1, FXR1, FZD1, FZD2, FZD8, G2E3, GAB3, GABRG1, GABRQ, GAD2, GADL1, GAL3ST2, GALNT12, GALNT8, GAREM1, GAREM2, GARIN5A, GAS1, GAS2L3, GASK1A, GATA2, GATM, GBGT1, GBP1, GBP5, GCH1, GCNT2, GCNT4, GDF7, GDNF, GDPD2, GDPD3, GEMIN8, GFAP, GFI1, GFRA1, GFY, GIGYF2, GIN1, GIPR, GJA4, GJB3, GJB4, GJC3, GJD4, GK, GLB1L2, GLIPR1L1, GLIS3, GLRB, GLT1D1, GLYATL1, GLYATL2, GMEB1, GNAT2, GNAZ, GNB3, GNG2, GNRH1, GOLGA4, GOLGA6A, GOLGA6B, GOLGA6D, GOLGA6L10, GOLGA6L4, GOLGA6L9, GOLGA8H, GOLGA8O, GOLGB1, GOLPH3L, GOLT1A, GP6, GPATCH4, GPR137C, GPR143, GPR146, GPR153, GPR161, GPR183, GPR19, GPR27, GPR32, GPR35, GPR37, GPR68, GPR75, GPR75-ASB3, GPRC5B, GPRC5C, GPRIN3, GPSM2, GPT2, GRAMD2B, GRB10, GREM2, GRIA4, GRID2, GRID2IP, GRIK1, GRIK5, GRIN2A, GRIN2C, GRK4, GRK5, GRM8, GRPR, GSC, GSX2, GTF2E2, GTPBP2, GTSE1, GUCY1A2, GUCY1B1, GULP1, GXYLT2, GZMB, H2AC18, H2AC21, H2BC14, H3C6, H4C4, H4C5, HADH, HAND2, HAS1, HBEGF, HCAR3, HCFC2, HDAC10, HDAC4, HDAC5, HDAC9, HELZ, HEPACAM, HEPHL1, HERC3, HERPUD1, HES6, HES7, HEY1, HFM1, HGSNAT, HHIPL1, HIVEP3, HJURP, HLA-DRA, HMGCR, HMMR, HMX3, HOMEZ, HOOK1, HORMAD1, HOXA2, HOXA3, HOXA7, HOXB13, HOXB5, HOXB6, HOXD1, HOXD8, HOXD9, HS3ST4, HS3ST5, HS6ST3, HSD17B13, HSD17B8, HSPA1A, HSPA1B, HSPA8, HSPB3, HSPB7, HSPB8, HTR2A, HUNK, HUS1B, HYLS1, ICA1, ID1, ID2, ID3, ID4, IDO1, IER2, IER3, IFFO2, IFI16, IFI44L, IFIT1, IFIT2, IFIT3, IFITM10, IFNG, IFNGR2, IGF2BP2, IGF2BP3, IGFL4, IHO1, IKZF1, IL11, IL13RA2, IL15RA, IL17RB, IL1A, IL1B, IL1RAP, IL1RN, IL20RA, IL20RB, IL21R, IL23A, IL24, IL4, IL4I1, IL4R, IL6, IL6R, ILDR2, IMPA2, IMPG2, INCENP, INHBE, INKA1, INPP5D, INSC, INSR, INSYN2A, INTU, IP6K2, IQGAP2, IRAK2, IRAK4, IRF1, IRF2BPL, IRF5, IRF9, IRX2, IRX4, ISLR2, ISOC1, ITFG2, ITGA11, ITK, ITPRIP, IVL, IZUMO1, IZUMO1R, JAG2, JAKMIP2, JCAD, JDP2, JMJD1C, JMJD6, JMJD7, JMJD7-PLA2G4B, JPH1, JUNB, JUND, KANK3, KANK4, KANTR, KASH5, KAT2B, KATNA1, KBTBD11, KCNA1, KCNA2, KCNA3, KCNA5, KCNAB1, KCNB2, KCNC1, KCNC3, KCNC4, KCND3, KCNE3, KCNE4, KCNF1, KCNG3, KCNH1, KCNH2, KCNH7, KCNIP1, KCNJ11, KCNJ12, KCNJ14, KCNJ5, KCNJ8, KCNK10, KCNK13, KCNK2, KCNK3, KCNMB4, KCNQ4, KCNQ5, KCNT2, KCNV1, KCTD8, KDM3A, KDM3B, KDM4A, KDM5B, KDM7A, KDM8, KHDC4, KIAA0040, KIAA0513, KIAA0586, KIAA1549L, KIAA1614, KIAA1755, KIF11, KIF14, KIF15, KIF18A, KIF18B, KIF20A, KIF20B, KIF23, KIF26A, KIF2C, KIF4A, KIF5A, KIFC1, KITLG, KL, KLF10, KLF12, KLF15, KLF17, KLF5, KLHDC1, KLHDC10, KLHDC7B, KLHDC8A, KLHL10, KLHL23, KLHL26, KLHL30, KLHL33, KLHL41, KLHL42, KLK10, KLRC2, KLRD1, KMT2A, KMT2C, KMT2D, KMT2E, KNDC1, KNL1, KNSTRN, KPNA2, KPNA7, KRABD2, KRCC1, KRI1, KRT16, KRT33A, KRT33B, KRT34, KRT5, KRT6A, KRTAP13-2, KRTAP20-4, KRTAP4-12, KRTAP4-9, KRTCAP2, LAD1, LAMB1, LARGE1, LARS2, LAT, LBH, LCMT2, LCORL, LCT, LDB1, LDB2, LDB3, LDLR, LEF1, LEO1, LFNG, LGALS9C, LGI2, LGSN, LHFPL5, LHX5, LIF, LIME1, LIMS2, LIN7A, LIN9, LINGO1, LIPG, LLGL2, LMBRD2, LMCD1, LMNB1, LMO7, LMTK1, LMX1B, LONRF1, LONRF2, LOXHD1, LPAR6, LPL, LPXN, LRIG1, LRP11, LRRC1, LRRC10B, LRRC37A2, LRRC37B, LRRC4, LRRC63, LRRC69, LRRC7, LRRC71, LRRC73, LRRC75A, LRRC8B, LRRC8C, LRRIQ3, LRRK2, LRRN4CL, LRRTM1, LSAMP, LTB, LTBR, LUC7L, LURAP1L, LVRN, LY6G6C, LYG1, LYSMD4, LZTR1, MAB21L1, MAB21L4, MAEL, MAF, MAFA, MAFF, MAGEE1, MAGEL2, MAK, MAML2, MAN1A1, MAN1C1, MAP2K3, MAP3K14, MAP3K5, MAP3K7CL, MAP6D1, MAPK13, MAPK15, MAPK4, MAPKBP1, MARCO, MARK1, MBD6, MBLAC2, MC4R, MC5R, MDGA1, MDM2, ME1, MED12L, MED13, MED13L, MED15, MED21, MED22, MEF2C, MEGF6, MEIS1, MEIS2, MESP1, METRNL, METTL16, METTL25, METTL4, MEX3A, MFNG, MFSD2B, MFSD6, MGAT3, MGAT4A, MGAT4C, MIIP, MIMS2, MINAR1, MIP, MIS18BP1, MKI67, MKNK1, MLKL, MLLT10, MLYCD, MMD2, MMP25, MN1, MNT, MOCOS, MPO, MPPED2, MRAP2, MRO, MROH6, MS4A6A, MSH5, MSI1, MSS51, MT-CYB, MT-ND5, MTCL1, MTCL2, MTERF2, MTERF4, MTG1, MTHFD2, MTURN, MUC15, MUC19, MUSTN1, MVK, MYB, MYC, MYCT1, MYEOV, MYLK2, MYO10, MYO15A, MYO18A, MYO1G, MYO3A, MYOD1, MYOM1, MYOZ1, MYPN, MYT1, MYZAP, MZF1, N4BP3, NAALADL2, NAB1, NACAD, NAP1L5, NAPRT, NBPF10, NBPF14, NBPF19, NBPF26, NCAPG, NCKAP5, NCOA6, NCOR2, NDC80, NDE1, NDP, NDST2, NDUFB8, NECAB1, NEDD4L, NEDD9, NEIL3, NEK2, NEMF, NEU4, NEURL1, NEURL1B, NEXMIF, NFAT5, NFATC1, NFKB1, NFKB2, NFKBIA, NFKBIE, NGF, NHLH1, NHLRC1, NHLRC4, NHSL2, NID2, NINJ1, NIPAL4, NIPBL, NKTR, NKX2-2, NKX2-8, NKX3-1, NKX6-1, NLGN1, NLRC3, NLRP10, NLRP11, NMRK1, NOD2, NOL12, NOL4, NOP2, NOS2, NOTCH2, NOTCH2NLA, NOTCH3, NOTUM, NOVA2, NPAS1, NPAS4, NPBWR1, NPFFR1, NPIPB11, NPIPB3, NPIPB4, NPIPB5, NPPB, NPPC, NR0B1, NR2C2, NR3C2, NR4A1, NR4A2, NR4A3, NR5A1, NR6A1, NRDE2, NRF1, NRN1, NRP2, NRSN1, NRTN, NSD1, NSRP1, NT5DC4, NT5M, NUAK2, NUDT4B, NUF2, NUFIP2, NUP35, NUPR1, NWD1, NXF3, NXPE2, NXPH2, OAS3, OBSCN, OCA2, ODR4, OLR1, ONECUT3, OPRD1, OR10AC1, OR14K1, OR1J4, OR51B4, OR51B5, OR51E2, OR56A3, OR6C70, OSGIN2, OTOP1, OTUD3, OTX1, OVOL2, OXGR1, P2RX1, P2RY1, P2RY2, P2RY8, PABPC3, PABPC4L, PADI1, PALM, PAN3, PANK1, PAQR5, PAQR8, PARD6B, PARP4, PARP8, PARS2, PAX1, PAX8, PAX9, PCDH1, PCDH19, PCDH7, PCDHA12, PCDHA7, PCDHGA11, PCDHGA5, PCDHGA6, PCDHGB6, PCF11, PCK2, PCLAF, PCNT, PCSK1, PDCD1, PDCL2, PDE10A, PDE1B, PDE5A, PDE6C, PDE9A, PDGFB, PDGFRA, PDGFRB, PDIA2, PDK4, PDLIM1, PDLIM4, PDPK1, PDS5B, PDXP, PDZD2, PDZD4, PDZRN3, PECAM1, PELI2, PET117, PEX11A, PEX39, PEX5L, PFN4, PGAP4, PGBD5, PGM5, PHACTR1, PHF11, PHF2, PHKG1, PHLDA2, PI15, PIAS1, PIERCE2, PIF1, PIGV, PIGZ, PIK3CD, PIK3CG, PIK3IP1, PIK3R3, PILRB, PIMREG, PIWIL2, PKNOX2, PKP4, PLA2G4B, PLB1, PLCB4, PLCH1, PLCL2, PLCXD3, PLCZ1, PLEK, PLEKHA2, PLEKHA5, PLEKHG4B, PLEKHM3, PLEKHN1, PLIN4, PLK1, PLK4, PLPP3, PLPP6, PLPP7, PLPPR4, PLS1, PLXDC2, PLXNA2, PNISR, PNMA2, PNPLA5, PNPLA7, POC5, POLH, POLR3B, POSTN, POTEC, POTED, POTEG, POTEH, POU2AF1, POU2AF3, POU2F2, PPARD, PPARG, PPFIA2, PPFIA3, PPIG, PPIL6, PPM1E, PPM1H, PPP1R12A, PPP1R12B, PPP1R16B, PPP1R1A, PPP1R26, PPP1R3C, PPP1R3D, PPP1R3F, PPP1R9A, PPP2R2A, PPP2R2B, PPP2R5D, PPP4R3A, PRAME, PRB1, PRC1, PRCD, PRDM10, PRDM6, PRH1, PRIMA1, PRKAA2, PRKCD, PRKG2, PROCA1, PROKR2, PRORP, PRP4K, PRPF3, PRPF38B, PRR35, PRRC2C, PRRT4, PRRX1, PRSS27, PRSS35, PRSS53, PRSS8, PRTG, PRUNE2, PSAT1, PSD2, PSD4, PSMA2, PSPH, PSRC1, PSTK, PTF1A, PTGER2, PTGER3, PTGIS, PTGS2, PTHLH, PTP4A1, PTP4A3, PTPMT1, PTPN14, PTPRB, PTPRD, PTPRE, PTPRR, PTTG1, PTX3, PVALB, PWWP3B, PYGO1, QRICH2, QSER1, QTGAL, RAB11FIP4, RAB36, RAB38, RAB39B, RAB40B, RAB44, RAB6B, RAB7B, RAB9B, RABGAP1, RABGGTB, RACGAP1, RAD21L1, RAD52, RADX, RAET1L, RAPGEF5, RAPGEFL1, RARB, RASA4, RASD2, RASEF, RASGRP1, RASGRP3, RASIP1, RASL12, RASSF1, RASSF5, RBBP8, RBM11, RBM14, RBM14-RBM4, RBM15, RBM25, RBM26, RBM33, RBM44, RBM6, RBPJ, RBSN, RCAN1, RCSD1, RDH10, RDH16, REC8, REEP1, REEP4, RELB, RESF1, RET, RETREG1, RFX7, RFX8, RGCC, RGMA, RGS17, RGS2, RGS20, RGS4, RGS7BP, RHBDL3, RHOB, RHOH, RHOJ, RICTOR, RIMBP3, RIMBP3B, RIMBP3C, RIMS1, RIPOR2, RIPPLY2, RMI2, RNASE1, RNASE7, RNF125, RNF144B, RNF169, RNF170, RNF224, RNF26, RNPC3, ROPN1B, RORB, RORC, ROS1, RPH3A, RPL36A, RPP21, RPP25, RPS10, RPS6KC1, RPTOR, RRAD, RRAGD, RSBN1, RSF1, RSRC2, RSRP1, RTEL1, RTL9, RTN4R, RTN4RL1, RUBCNL, RUMY1, RUMY2, RUMY3, RUMY4, RUNDC3B, RUNX3, RWDD2A, RYR3, S100A3, S100A4, S100A5, S1PR1, S1PR2, S1PR3, S1PR4, SAA2, SACK1A, SACK1B, SACK1D, SALL4, SAMD10, SAMD11, SAMD13, SAMD5, SANBR, SAPCD1, SAPCD2, SATB1, SATL1, SBF2, SBK1, SBK2, SBK3, SBSPON, SCAF11, SCD5, SCLT1, SCN1A, SCN3A, SCN4A, SCN8A, SCX, SDC2, SDC4, SDR16C5, SEC31B, SEMA3C, SEMA6B, SEMA6D, SEMA7A, SENP7, SERF1B, SERPINB2, SERPIND1, SERPINE1, SERTM1, SESTD1, SFMBT2, SFRP4, SFT2D3, SGCA, SGO1, SGO2, SGPP2, SGSM1, SH2B2, SH2B3, SH2D1B, SH2D2A, SH2D4A, SH2D4B, SH3BGRL2, SH3GL2, SH3TC1, SHANK2, SHC4, SHE, SHF, SHISA2, SHISA3, SHISA6, SHISA7, SHISA9, SHISAL1, SHLD2, SHOC1, SHROOM4, SIGLEC1, SIGLEC15, SIK1, SIRAL2, SIRPB2, SIRT4, SIT1, SIX2, SKA3, SKOR1, SLA, SLAIN1, SLC12A3, SLC16A12, SLC16A14, SLC16A4, SLC16A6, SLC16A9, SLC17A5, SLC18A2, SLC18A3, SLC1A1, SLC1A4, SLC1A6, SLC20A1, SLC20A2, SLC22A23, SLC24A4, SLC25A18, SLC25A34, SLC25A45, SLC27A2, SLC27A3, SLC2A10, SLC2A12, SLC2A4, SLC2A9, SLC30A2, SLC32A1, SLC37A1, SLC37A2, SLC3A1, SLC41A2, SLC43A2, SLC45A1, SLC46A3, SLC47A1, SLC48A1, SLC4A8, SLC52A3, SLC5A7, SLC60A1, SLC60A2, SLC66A3, SLC6A11, SLC6A12, SLC6A17, SLC6A2, SLC6A5, SLC7A11, SLC7A6OS, SLC8A1, SLC9A2, SLC9B2, SLCO4C1, SLCO5A1, SLITRK1, SLITRK4, SLITRK6, SLPI, SMAD3, SMAD6, SMAD9, SMC4, SMCO4, SMG1, SMIM10L2A, SMIM10L2B, SMKR1, SMO, SMTN, SNAI3, SNAP25, SNAP91, SNCA, SNCAIP, SNED1, SNN, SNRNP48, SNTB1, SNX10, SNX32, SOD2, SORBS2, SORCS2, SOST, SOX11, SOX13, SOX2, SOX8, SP110, SP8, SPACA6, SPAG1, SPAG5, SPAG8, SPANXN1, SPANXN4, SPANXN5, SPARCL1, SPATA2L, SPATA6L, SPDL1, SPEM2, SPHK1, SPHKAP, SPICE1, SPMIP9, SPNS1, SPNS2, SPOCD1, SPON2, SPRR2D, SPSB4, SPTBN5, SPTSSA, SPX, SQLE, SRD5A2, SRD5A3, SRGAP2, SRGAP3, SRPK2, SRRM1, SRRM2, SRSF1, SRSF12, SRSF4, SRXN1, SS18, SSBP2, SSH2, SSTR2, SSTR3, ST3GAL5, ST8SIA2, STAC2, STAG3, STARD8, STC1, STEAP4, STIL, STK17B, STK31, STK33, STK38L, STKLD1, STMND1, STON1, STOX1, STX11, STX1B, SUGP2, SULF2, SULT1B1, SUMO4, SUN2, SUOX, SUPT20H, SUSD2, SVEP1, SYBU, SYNC, SYNDIG1, SYNE1, SYNE3, SYNJ2, SYNPO2L, SYT1, SYT10, SYT12, SYT16, SYT4, TACC3, TAF1A, TAF3, TAF5, TAF7, TAFA5, TAGLN3, TAL1, TANC2, TAS2R10, TBC1D10C, TBK1, TBR1, TBX1, TBX20, TBX3, TBX6, TCAF2, TCEAL7, TCEANC2, TCERG1, TCF19, TCF21, TCF7, TCIM, TCP10L, TDRD3, TEKTIP1, TENT4B, TESK2, TESMIN, TET1, TET2, TEX12, TEX13B, TEX13C, TFAP2A, TFEB, TFEC, TG, TGIF1, TGM4, THADA, THAP3, THBD, THEM6, THG1L, THOC2, THPO, THRB, THUMPD2, TIAM1, TICRR, TIFA, TIMP4, TIPE1, TIPE3, TJP3, TLCD3A, TLCD4, TLR1, TLR10, TLR7, TM4SF1, TM4SF18, TM6SF1, TMEFF1, TMEM121, TMEM121B, TMEM132B, TMEM132E, TMEM138, TMEM144, TMEM151A, TMEM154, TMEM160, TMEM169, TMEM179, TMEM190, TMEM200A, TMEM200C, TMEM212, TMEM215, TMEM217, TMEM236, TMEM238, TMEM243, TMEM271, TMEM38A, TMEM40, TMEM42, TMEM47, TMEM52B, TMEM71, TMEM74B, TMEM86A, TMEM88, TMEM98, TMPRSS2, TMT1B, TMTC1, TMTC4, TNFAIP3, TNFAIP6, TNFAIP8, TNFRSF10C, TNFRSF12A, TNFRSF1B, TNFRSF25, TNFRSF9, TNFSF13B, TNFSF14, TNFSF15, TNKS, TNNI1, TNNI3, TNPO2, TNRC6B, TNS3, TNS4, TOP2A, TP53AIP1, TP53I13, TP73, TPBGL, TPO, TPTE, TPX2, TRAF1, TRAM1L1, TRAM2, TRERF1, TRIB1, TRIM15, TRIM36, TRIM47, TRIM59, TRIM69, TRIM72, TRMT10A, TRMU, TROAP, TRPC6, TRPM3, TSLP, TSPAN15, TTC17, TTC23L, TTC28, TTC39A, TTC6, TTC9, TTC9C, TTK, TTLL11, TTLL6, TTPA, TUBD1, TUFT1, TULP4, TWIST2, TXNDC2, TXNIP, TXNRD1, TYW1, TYW1B, TZMP1, U2AF1L4, UBALD2, UBE2C, UBN2, UBP1, UBR5, UBR7, UCN2, UFSP1, ULK2, UNC5B, UNC5C, UNC5D, UNCX, UNG, USH1G, USP18, USP2, USP24, USP47, USP49, USP51, USP54, UTP20, VANGL1, VASN, VCAM1, VCAN, VEPH1, VIP, VIPR1, VMAC, VPS37D, VSTM2A, VSTM2B, VSTM4, VWA2, VWA5B2, VWC2, VXN, WDFY1, WDR17, WDR27, WDR76, WEE1, WIPF3, WNK3, WNK4, WNT1, WNT10A, WNT11, WNT2B, WNT3A, WNT4, WNT5B, WNT6, WNT7A, WNT7B, WNT9A, WSB1, WSCD1, WTIP, XAGE5, XIRP1, XK, XKR5, XKR7, XKRX, XPO1, YJEFN3, YOD1, YPEL1, YY1AP1, ZAP70, ZBED6, ZBTB11, ZBTB14, ZBTB40, ZBTB46, ZBTB7C, ZC3H11A, ZC3H12A, ZC3H13, ZC3HAV1, ZCCHC8, ZDHHC15, ZDHHC22, ZDHHC23, ZEB2, ZFAND3, ZFAT, ZFHX2, ZFHX3, ZFP37, ZFPM2, ZG16B, ZGLP1, ZIM2, ZKSCAN5, ZKSCAN8, ZMAT3, ZMYM1, ZNF106, ZNF107, ZNF112, ZNF121, ZNF136, ZNF138, ZNF157, ZNF165, ZNF174, ZNF184, ZNF202, ZNF207, ZNF227, ZNF233, ZNF234, ZNF235, ZNF256, ZNF260, ZNF285, ZNF320, ZNF329, ZNF333, ZNF341, ZNF365, ZNF367, ZNF382, ZNF383, ZNF385C, ZNF395, ZNF396, ZNF407, ZNF420, ZNF425, ZNF440, ZNF449, ZNF469, ZNF480, ZNF519, ZNF536, ZNF549, ZNF559, ZNF568, ZNF571, ZNF575, ZNF578, ZNF585A, ZNF586, ZNF587, ZNF589, ZNF605, ZNF615, ZNF618, ZNF620, ZNF649, ZNF652, ZNF654, ZNF671, ZNF672, ZNF680, ZNF684, ZNF69, ZNF692, ZNF695, ZNF699, ZNF711, ZNF721, ZNF727, ZNF75D, ZNF776, ZNF790, ZNF814, ZNF84, ZNF841, ZNF843, ZNF850, ZNF852, ZNF853, ZNF888, ZNFX1, ZPLD1, ZRANB1, ZRANB3, ZRSR2, ZSCAN16, ZSCAN20, ZSCAN23, ZSCAN26, ZSCAN9, ZSWIM1, ZSWIM3, ZSWIM4, ZUP1
Column: elife-55102-supp3.xlsx-S_vs_G2-gene_names
Caption: ≥ 0.075 in at least two samples of ~24,087 genes, including 15,780 coding and 8**3**  DEG list and biotype classification.File three is a subset of File two and it includes only DEGs information. The gene categories are also provided as individual sheets. Statistics summarizing the categorization of each comparison (between two phases) is listed in Figure 1B

Paper: PMC7591261 (part 1 of 3)
